Paper: PMC11117789
Gene lists read by software from the paper's tables and supplementary files (Rummagene). Names were converted to human gene symbols, whatever the organism studied; row order is not kept.

Column: biomedicines-12-01101.nxml-Table_2-Gene
Genes (14): SACK1B, KRT17, AKR1B10, FOXE1, FLG, CCDC190, ZIC2, DSG1, SLC47A2, TP63, ALDH3A1, SOST, CYP4F11, KRT1
